Paper: PMC9767677 (part 3 of 3)
Source: Rummagene, which extracts columns of genes from supplementary tables. Genes are given as human symbols even where the study used another organism, and not in the table's order.

Column: mmc5.xlsx-Endothelial-gene
Genes (786): A2M, ABCG1, ABI3BP, ABLIM3, ACACB, ACE, ACKR1, ACTA2, ACTB, ACTN1, ADAM15, ADAMTS1, ADAMTS6, ADAMTS9, ADD1, ADD3, ADGRF5, ADGRG6, ADIRF, ADM, AFAP1L1, AHNAK, AIF1L, AKAP12, AKAP13, AKR1C3, ALDOA, ALPL, ANGPT2, ANLN, ANXA1, ANXA2, ANXA3, ANXA5, APLP2, APOD, APOE, APOLD1, AQP1, AREG, ARGLU1, ARHGAP29, ARHGDIB, ARHGEF7, ARID5B, ARL15, ARL4A, ARL6IP1, ARPC1B, ARPC3, ARRDC2, ASAP1, ASPM, ASS1, ATF3, ATP1A1, ATP2A3, ATP5F1E, ATP5MC2, ATP5ME, ATP5MG, ATP5PF, B2M, BACE2, BCAM, BGN, BHLHE40, BIRC5, BST2, BTF3, BTG1, BTG2, BTNL9, BUB1, C11orf96, C19orf33, CA2, CA4, CALCRL, CALD1, CALM2, CALM3, CALU, CAMK2N1, CAT, CAV1, CAVIN2, CAVIN3, CCDC3, CCDC80, CCL14, CCL23, CCL4, CCL5, CCN1, CCN2, CCNA2, CCNB1, CCNB2, CCND1, CCND2, CD248, CD320, CD34, CD36, CD46, CD59, CD74, CD81, CD9, CD93, CDC20, CDC25B, CDC42EP3, CDH13, CDK1, CDKN1A, CDKN3, CEACAM1, CEBPB, CEBPD, CENPE, CENPF, CENPW, CEP55, CFL1, CKAP2, CKAP5, CKS1B, CKS2, CLDN5, CLEC14A, CLEC3B, CLIC1, CLMN, CLU, CNN1, CNN3, COL15A1, COL18A1, COL1A1, COL1A2, COL3A1, COL4A1, COL4A2, COL6A1, COL6A2, COL8A1, COLEC12, COTL1, COX17, COX4I1, COX4I2, COXFA4L2, CPE, CPXM2, CRHBP, CRIM1, CRIP1, CRIP2, CRISPLD2, CSRP2, CST3, CTNNB1, CTSH, CTSL, CTSZ, CXCL12, CXCL2, CYB5R3, CYP1B1, CYP4B1, DDIT4, DEPDC1, DEPP1, DIO3, DIPK2B, DKK3, DLC1, DLGAP5, DLL4, DNAJA1, DNAJB1, DNASE1L3, DOCK5, DOCK6, DOCK9, DST, DSTN, DUSP1, DUSP11, DUSP23, DUSP5, DUSP6, DYNLL1, DYSF, EDN1, EDNRA, EDNRB, EEF1A1, EEF1B2, EEF1G, EFEMP1, EFHD1, EFNA1, EFNB1, EFNB2, EGR1, EHD3, EHD4, ELK3, ELMO1, EMCN, EMP1, EMP3, ENG, ENPP2, ENY2, EPAS1, EPB41L3, EPS8, ESM1, ETS1, F2RL3, F8, FABP4, FABP5, FAM107A, FAM167B, FAU, FBLN2, FBLN5, FCGRT, FCN2, FCN3, FDPS, FGL2, FHL1, FILIP1L, FKBP1A, FKBP5, FLOT1, FLT1, FMO2, FN1, FOS, FOXM1, FOXP1, FRMD3, FRZB, FSCN1, FSTL1, FTH1, FTL, FXYD2, FXYD5, FXYD6, FYN, GABRD, GADD45B, GALNT15, GAPDH, GAS6, GASK1B, GBP4, GEM, GFOD1, GGH, GJA1, GJA4, GJA5, GJC1, GLUL, GNAS, GNG11, GPIHBP1, GPM6A, GPX1, GPX3, GRB10, GSN, GTSE1, GUCY1A1, GUCY1B1, GUK1, GYPC, H1-3, H1-4, H1-5, H2AZ1, H2AZ2, H4C3, HAPLN1, HECW2, HEG1, HERPUD1, HES1, HES4, HEY1, HEYL, HIGD1B, HINT1, HLA-A, HLA-B, HLA-C, HLA-DMA, HLA-DPA1, HLA-DPB1, HLA-DQA1, HLA-DQB1, HLA-DRA, HLA-DRB1, HLA-DRB5, HLA-E, HMGB1, HMGB2, HMGB3, HMGN2, HMMR, HNRNPA2B1, HP1BP3, HSP90AA1, HSP90B1, HSPA1A, HSPA1B, HSPA2, HSPA6, HSPA8, HSPB1, HSPG2, HTRA1, HYAL2, ICAM2, ID1, ID2, ID3, ID4, IDO1, IFI27, IFI6, IFITM1, IFNGR1, IGF1, IGF2, IGFBP3, IGFBP4, IGFBP5, IGFBP7, IL13RA2, IL32, IL33, IL33R, INHBB, INPP4B, INSR, IRAG1, IRX3, ISYNA1, ITGA1, ITGA6, ITGB1, ITM2A, ITM2C, IVNS1ABP, JAG1, JAG2, JCAD, JPT1, JUN, JUNB, JUP, KANK3, KCNE3, KCNE4, KCTD12, KDR, KIF20A, KIF23, KIF5B, KITLG, KLF2, KLF4, KLF6, KNL1, KPNA2, KRTCAP2, LAMA4, LAMB1, LAP3, LAPTM5, LBH, LDB2, LDHA, LGALS1, LGALS3, LGALS3BP, LGMN, LHFPL6, LIFR, LIMS1, LITAF, LMNA, LMNB1, LOX, LOXL2, LPL, LRATD1, LRRC32, LTBP4, LTC4S, LY6E, LYVE1, MACF1, MAFB, MAFF, MALL, MAP1B, MAP3K7CL, MAP4, MARCKS, MARCKSL1, MCAM, MCF2L, MECOM, MEF2C, MEIS2, MFAP4, MFGE8, MGLL, MGP, MIF, MKI67, MLEC, MMP2, MMRN1, MMRN2, MPP7, MPZL2, MRC1, MRPL33, MSN, MT-ATP6, MT-ATP8, MT-CO2, MT-CO3, MT-CYB, MT-ND1, MT-ND2, MT-ND3, MT-ND4, MT-ND4L, MT-ND6, MT1A, MT1E, MT1G, MT1M, MT1X, MT2A, MYADM, MYC, MYH11, MYL12A, MYL9, MYLK, MYO1B, MYO6, MZT1, MZT2B, NACA, NAV2, NCAPD2, NCOA7, NDRG1, NHERF2, NID1, NKG7, NNMT, NOSTRIN, NOTCH3, NOTCH4, NQO1, NR2F2, NR4A1, NRN1, NRP1, NRP2, NT5E, NTN4, NUCKS1, NUDT4, NUF2, NUPR1, NUSAP1, OAZ1, OAZ2, OCIAD2, OSBPL1A, PALLD, PALMD, PBK, PDE2A, PDGFD, PDGFRB, PDK4, PDPN, PDZD2, PFN1, PHLDA1, PI16, PIK3R3, PINK1, PKHD1L1, PKM, PLA1A, PLAC9, PLAT, PLEKHG1, PLIN2, PLK1, PLK2, PLLP, PLPP1, PLPP3, PLSCR1, PLSCR4, PLVAP, PLXDC1, PLXND1, PMP22, PNPLA2, PNRC1, PODXL, POLR2L, POMP, PPA1, PPARG, PPDPF, PPFIBP1, PPP1R12A, PPP1R14A, PPP1R2, PRC1, PRCP, PROCR, PROX1, PRSS23, PSME1, PTGDS, PTMA, PTMS, PTPRB, PTPRE, PTPRG, PTTG1, PTTG1IP, PXDN, RAB11A, RAD21, RAMP2, RAMP3, RAN, RARRES2, RASAL2, RASD1, RASGRP3, RBP5, RBP7, RCAN1, RDX, REN, RFK, RGCC, RGS16, RGS5, RHEB, RHOB, RHOJ, RNASE1, ROBO4, RPL10, RPL10A, RPL11, RPL12, RPL13, RPL13A, RPL14, RPL15, RPL17, RPL18, RPL18A, RPL19, RPL21, RPL22, RPL23A, RPL24, RPL26, RPL27, RPL28, RPL29, RPL3, RPL30, RPL31, RPL32, RPL34, RPL35, RPL35A, RPL36, RPL36A, RPL36AL, RPL37, RPL37A, RPL38, RPL39, RPL4, RPL41, RPL5, RPL6, RPL7, RPL7A, RPL8, RPL9, RPLP0, RPLP1, RPLP2, RPS10, RPS12, RPS13, RPS14, RPS15, RPS15A, RPS16, RPS18, RPS19, RPS2, RPS21, RPS23, RPS24, RPS25, RPS26, RPS27, RPS28, RPS29, RPS3, RPS3A, RPS4X, RPS5, RPS6, RPS6KA2, RPS7, RPS8, RPS9, RPSA, RSPO3, S100A10, S100A11, S100A4, S100A6, S1PR1, SAP18, SAT1, SCARB1, SDCBP, SEC14L1, SELENOM, SELENOP, SELENOW, SELP, SEMA3G, SEMA6A, SERF2, SERPINE1, SERPINE2, SERPING1, SERPINH1, SESN3, SGK1, SH3BGRL3, SH3BP5, SHC1, SLC14A1, SLC3A2, SLC45A4, SLC6A6, SLCO2A1, SLIT3, SMAD1, SMC4, SMIM3, SNAI1, SNCG, SOCS2, SOD2, SOD3, SOST, SOX17, SOX18, SPARC, SPARCL1, SPG7, SPHK1, SPOCK2, SPRY1, SPRY4, SPTBN1, SRGN, SRP14, SSR3, SSUH2, ST6GAL1, STC1, STMN1, STOM, SULF1, SYNE1, TACC1, TACC3, TAGLN, TAGLN2, TCF4, TCN2, TEK, TFF3, TFPI, TGFBR2, TGFBR3, TGM2, THBD, THBS1, THSD7A, THY1, TIMP1, TIMP3, TIMP4, TM4SF1, TM4SF18, TMA7, TMEM204, TMEM47, TMEM70, TMEM88, TMPO, TMSB10, TMSB4X, TNFRSF1A, TNFSF10, TNXB, TOMM7, TOP2A, TP53I11, TPD52L1, TPM1, TPM2, TPM4, TPT1, TPX2, TROAP, TSC22D1, TSPAN2, TSPAN4, TSPAN7, TSPO, TUBA1A, TUBA1B, TUBA1C, TUBB, TUBB4B, TUBB6, TXNIP, TYMS, UACA, UBA52, UBB, UBE2C, UBE2S, UNC5B, VAMP5, VCAM1, VCL, VIM, VWA1, VWF, WARS1, WWTR1, YBX3, YWHAH, ZFP36L1

Column: mmc5.xlsx-Fibroblasts-gene
Genes (703): A2M, ABCA6, ABCA8, ABCC9, ABI3BP, ABLIM1, ACAN, ACTA2, ACTB, ACTC1, ACTG2, ACTN1, ACTN4, ADAM23, ADAMTS1, ADAMTS4, ADAP2, ADGRF5, ADH1B, ADIRF, ADISSP, AEBP1, AFF4, AGT, AGTR1, AHNAK, AKAP13, ALDH1A1, ALDH2, ALDOB, ANAPC16, ANGPTL4, ANK3, ANKRD37, ANO1, ANXA1, ANXA2, AOC3, AP1S2, APOD, APOLD1, ARGLU1, ARHGAP10, ARHGDIB, ARHGEF17, ARID5A, ARPC1B, ASAH1, ASPN, ASS1, ATF3, ATP5F1E, B2M, BAG3, BAX, BCAM, BGN, BRD2, BTG1, BTG2, C11orf96, C12orf75, C1QTNF1, C1QTNF3, C1R, C1S, C1orf54, C3, C7, CACYBP, CALD1, CALM2, CALU, CAMK2N1, CASQ2, CAV1, CAV2, CAVIN1, CAVIN3, CBLB, CCDC102B, CCDC107, CCDC3, CCDC80, CCL2, CCL4, CCL5, CCN1, CCN2, CCND1, CCND2, CCNL1, CD151, CD24, CD248, CD34, CD36, CD3E, CD52, CD59, CD74, CD9, CDH19, CDKN1B, CERCAM, CFD, CFH, CHL1, CHORDC1, CHPF, CHRDL1, CITED2, CKAP4, CKB, CLEC11A, CLEC3B, CLIC1, CLMN, CLU, CNN1, CNN3, CNP, COL12A1, COL14A1, COL15A1, COL18A1, COL1A1, COL1A2, COL3A1, COL4A1, COL4A2, COL5A1, COL5A2, COL5A3, COL6A1, COL6A2, COL6A3, COL8A1, COX4I2, COX7C, COXFA4, COXFA4L2, CPE, CPM, CPXM1, CREBZF, CRIM1, CRIP1, CRIP2, CRISPLD2, CRYAB, CSDC2, CSPG4, CSRP1, CSRP2, CST3, CST7, CTHRC1, CTSB, CTSD, CTSK, CX3CL1, CXCL12, CXCL14, CYBA, CYGB, CYP1B1, DCLK1, DCN, DDX17, DDX3X, DDX5, DKK3, DNAJA1, DNAJB1, DNAJB4, DST, DSTN, DUSP1, ECRG4, EDNRA, EDNRB, EEF1B2, EFEMP1, EFEMP2, EGFL8, EGR1, ELN, EMCN, EMILIN1, EMP1, ENAH, ENG, ENPEP, EPAS1, EPB41L1, EPS8, ERBB3, F2R, F3, FABP4, FABP5, FAM107B, FAM13C, FAM162B, FAM53C, FAU, FBLN1, FBLN2, FBLN5, FBN1, FCGRT, FHL1, FHL2, FHL5, FILIP1L, FJX1, FKBP10, FKBP5, FLNA, FLT1, FN1, FOS, FOSB, FRMD3, FRZB, FSTL1, FSTL3, FTH1, FTL, FUS, FXYD1, FXYD2, FXYD6, G0S2, GADD45B, GAPDH, GAS7, GATM, GBP2, GEM, GGT5, GJA4, GJC1, GLA, GPAT2, GPM6B, GPNMB, GPR4, GPRC5C, GPX3, GSN, GSTP1, GUCY1A1, GUCY1A2, GUCY1B1, H2AX, H3-3B, H4C3, HAND2, HBA2, HCFC1R1, HES1, HES4, HIGD1B, HINT1, HLA-A, HLA-B, HLA-C, HLA-DPA1, HLA-DPB1, HLA-DRA, HLA-DRB1, HLA-DRB5, HLA-E, HMCN1, HNRNPA0, HNRNPA2B1, HNRNPH1, HOPX, HSP90AA1, HSP90AB1, HSPA1A, HSPA1B, HSPA5, HSPA6, HSPA8, HSPB1, HSPB6, HSPB8, HSPD1, HSPE1, HSPH1, ID1, ID3, ID4, IER2, IER5, IFI27, IFI6, IFIT2, IFIT3, IFITM1, IFITM3, IFRD1, IGF1, IGF2, IGFBP2, IGFBP4, IGFBP5, IGFBP6, IGFBP7, IL32, IL6ST, ILK, INHBA, INTS6, IRF1, ISLR, ISYNA1, ITGA1, ITGA4, ITGA8, ITGB1, ITGB4, ITGB8, ITM2C, JAG1, JUN, JUNB, JUND, KCNA5, KCNE4, KCNJ8, KCNMB1, KDELR2, KITLG, KLF2, KLF4, KLF6, KRT18, L1CAM, LAMA2, LAMB1, LAPTM5, LBH, LDOC1, LGALS1, LGI4, LHFPL6, LMOD1, LOXL2, LPL, LPP, LRP1, LTBP1, LTBP2, LTBP4, LUM, LZTS1, MAGED2, MAP1B, MAP3K7CL, MAP3K8, MARCKS, MARCKSL1, MAT2A, MBNL1, MCAM, MCL1, MDK, MEF2C, MFAP4, MFAP5, MFGE8, MFSD2A, MGP, MGST1, MIA, MICAL2, MIF, MMP11, MMP14, MMP2, MOB2, MOCS1, MPZ, MRGPRF, MRTFA, MSRB3, MT-ATP6, MT-ATP8, MT-CO1, MT-CO2, MT-CO3, MT-CYB, MT-ND1, MT-ND2, MT-ND3, MT-ND4, MT-ND4L, MT-ND5, MT-ND6, MT1E, MT1G, MT1H, MT1M, MT1X, MT2A, MT3, MTHFD2, MX1, MXRA8, MYC, MYH11, MYH9, MYL6, MYL9, MYLK, MYO1B, NABP1, NCAM1, NDRG2, NET1, NEXN, NFKBIZ, NIBAN1, NID1, NKG7, NKTR, NNMT, NOL3, NOTCH3, NPTX2, NR2F2, NR4A1, NR4A2, NREP, NRGN, NRXN1, NRXN3, NTN4, NTRK2, NTRK3, NUDT4, NUFIP2, OAZ1, OGN, OLFML2A, OLFML2B, OLFML3, OST4, P4HB, PACSIN2, PALLD, PCF11, PCOLCE, PCOLCE2, PDGFRB, PDGFRL, PDK4, PDLIM1, PDLIM3, PDLIM4, PDLIM5, PDLIM7, PEBP1, PECAM1, PENK, PGF, PGM2L1, PHLDA1, PHLDA2, PHLDA3, PI16, PIK3R3, PLA2G2A, PLAU, PLEKHB1, PLK2, PLN, PLP1, PLP2, PLPP1, PLPP3, PLS3, PLTP, PLVAP, PLXDC1, PMEPA1, PMP22, PNRC1, PODN, POLR2A, POSTN, PPDPF, PPIA, PPIB, PPP1CB, PPP1R10, PPP1R14A, PPP1R15A, PRELP, PRG4, PRIMA1, PRNP, PROCR, PRSS23, PRXL2A, PSAP, PTGDS, PTGER3, PTGIS, PTMA, PTN, PTP4A3, PTPRC, PTPRG, PTPRK, PTPRZ1, RAMP1, RAMP2, RARRES1, RARRES2, RASD1, RASL11A, RASSF4, RBM39, RCAN1, RCAN2, RCN1, RCN3, REN, RERGL, RGCC, RGS16, RGS2, RGS5, RHOB, RHOBTB3, RNASE1, RPL11, RPL12, RPL13A, RPL17, RPL21, RPL22, RPL23A, RPL24, RPL27, RPL28, RPL31, RPL34, RPL36, RPL36AL, RPL37, RPL37A, RPL38, RPL39, RPL4, RPL41, RPL6, RPL7, RPL9, RPLP1, RPLP2, RPS11, RPS12, RPS14, RPS15, RPS21, RPS24, RPS25, RPS28, RPS29, RPS8, RPSA, RRBP1, RSRP1, S100A1, S100A10, S100A11, S100A13, S100A4, S100A6, S100B, SAMHD1, SAT1, SCARA5, SCN7A, SCRG1, SDC2, SELENOM, SELENOP, SEMA3B, SEMA3C, SERF2, SERPINA3, SERPINA5, SERPINE1, SERPINE2, SERPINF1, SERPING1, SERPINH1, SERTAD1, SFPQ, SFRP2, SFRP4, SH3BGRL3, SH3PXD2B, SLC12A2, SLC22A17, SLC25A5, SLC25A6, SLC2A3, SLC38A2, SLPI, SNCG, SNRK, SOCS3, SOD3, SON, SORBS2, SPARC, SPARCL1, SPHK1, SPON2, SPP1, SPTBN1, SQSTM1, SRGN, SRPX, SRSF3, SRSF5, SRSF7, STAT3, STMN1, SULF1, SVEP1, TACC1, TAGLN, TBC1D1, TBX2, TCF21, TENT5A, TESC, TGFB1, TGFB1I1, TGFBR3, THBS1, THBS2, THY1, TIMP1, TIMP2, TIMP3, TIMP4, TINAGL1, TIPARP, TMA7, TMEM176A, TMEM176B, TMSB10, TMSB4X, TNC, TNFAIP6, TNFRSF12A, TNXB, TOB1, TOMM7, TPM1, TPM2, TPM4, TPT1, TRA2A, TRA2B, TRIO, TSC22D1, TSC22D3, TSPYL2, TTR, TUBA1A, TXNIP, UACA, UAP1, UBA52, UBB, UBC, UCHL1, VCAN, VIM, VMP1, VSTM4, WDR1, WFDC1, WSB1, ZBTB16, ZC3HAV1, ZFAND2A, ZFP36, ZFP36L1, ZFP36L2, ZFYVE21, ZYX

Column: mmc5.xlsx-Epithelial-gene
Genes (800): ACAA1, ACAA2, ACAT1, ACMSD, ACP3, ACSL4, ACSM2A, ACSM2B, ACTB, ACTG1, ACTN4, ACY1, ADGRF5, ADH1C, ADI1, ADIRF, ADM, AGMAT, AGPAT2, AGR2, AHCY, AHNAK, AIF1, AIF1L, AK4, AKR1A1, AKR1B1, AKR1C1, AKR1C2, AKR7A2, AKR7A3, ALB, ALDH2, ALDH6A1, ALDOA, ALDOB, ALOX5, ALS2CL, ANPEP, ANXA1, ANXA2, ANXA4, ANXA5, APLP2, APOD, APOE, APOM, APP, AQP1, AQP2, AQP3, AQP6, ARG2, ARHGAP18, ARHGAP24, ARHGEF3, ARL4D, ARL6IP1, ARLN, ARMH4, ASAH1, ASS1, ATF3, ATP1A1, ATP1B1, ATP1B3, ATP5F1A, ATP5F1B, ATP5F1C, ATP5F1D, ATP5F1E, ATP5MC1, ATP5MC2, ATP5MC3, ATP5ME, ATP5MG, ATP5PF, ATP6AP2, ATP6V0A4, ATP6V0B, ATP6V0C, ATP6V0D2, ATP6V0E1, ATP6V1A, ATP6V1B1, ATP6V1C2, ATP6V1G3, ATP6V1H, AZGP1, B2M, BACE2, BBLN, BBOX1, BCAM, BCAP29, BCAP31, BCO2, BDH2, BEX3, BGN, BHLHE40, BHMT, BHMT2, BKGD, BNIP3, BSG, BST2, BTG1, BTG2, C12orf75, C19orf33, CA12, CA2, CA4, CA8, CALB1, CALM1, CALM2, CALR, CAMK2N1, CAPG, CAPN2, CARHSP1, CBR1, CCN1, CCN2, CCND1, CCNI, CD151, CD24, CD55, CD59, CD63, CD74, CD82, CD9, CDA, CDC42EP3, CDH16, CEBPD, CERS4, CFD, CGNL1, CHCHD10, CHI3L1, CIRBP, CITED2, CKB, CLCNKA, CLCNKB, CLDN1, CLDN10, CLDN16, CLDN19, CLDN2, CLDN3, CLDN4, CLDN5, CLDN7, CLDN8, CLEC3B, CLIC4, CLIC5, CLTRN, CLU, CMBL, COBLL1, COL18A1, COL4A3, COL9A2, COMT, COTL1, COX4I1, COX5A, COX5B, COX6B1, COX6C, COX7A1, COX7A2, COX7B, COX7C, COX8A, COXFA4, COXFA4L2, CPVL, CRABP2, CRIM1, CRIP1, CRIP2, CRYAB, CRYL1, CSRP2, CST3, CSTB, CTSB, CTSD, CTSH, CUBN, CXADR, CXCL12, CXCL14, CYB5A, CYB5R1, CYCS, CYFIP2, CYP3A5, CYP4A11, CYP4B1, CYS1, DAB2, DCDC2, DCN, DCXR, DDC, DDIT3, DDIT4, DEFB1, DEPTOR, DHRS2, DHRS4, DHRS7, DMRT2, DNAJB1, DNAJC19, DNASE1, DNPH1, DPEP1, DPYS, DSG2, DST, DUSP1, DUSP9, ECH1, ECHS1, EEF1A1, EEF1B2, EEF1D, EEF1G, EEF2, EFCAB14, EFEMP1, EFHD1, EGF, EGR1, EIF1, EIF3K, EIF3L, ELF3, EMP2, EMX1, EMX2, ENO1, ENPEP, EPCAM, EPS8, ERLN, ERP27, ETFB, EXOSC7, EZR, F2R, F3, FABP1, FABP3, FABP4, FABP5, FAM107A, FAM151A, FAM24B, FAM3B, FBP1, FERMT2, FGF1, FGL2, FHL2, FIBIN, FN3K, FOLR1, FOS, FOSB, FOXI1, FTH1, FTL, FXYD2, FXYD3, FXYD4, FXYD6-FXYD2, G0S2, GADD45B, GADD45G, GAPDH, GATA2, GATA3, GATM, GDF15, GLRX, GLUL, GLYAT, GLYATL1, GNAS, GOLIM4, GOLM1, GPC3, GPRC5B, GPRC5C, GPX2, GPX3, GPX4, GRHPR, GRN, GSTA1, GSTA2, GSTM3, GSTP1, H3-3B, H4C3, HACD3, HADHA, HADHB, HAO2, HBB, HEPACAM2, HERPUD1, HES1, HIBADH, HILPDA, HINT1, HLA-A, HLA-B, HLA-C, HLA-DRA, HMGCS2, HNRNPA1, HPD, HPGD, HSD11B2, HSD17B2, HSP90AB1, HSP90B1, HSPA1A, HSPA1B, HSPA2, HSPA5, HSPA6, HSPB1, HSPD1, HSPE1, HTRA1, ID1, ID3, IDH2, IER2, IER3, IFITM2, IFITM3, IGFBP2, IGFBP3, IGFBP4, IGFBP5, IGFBP6, IGFBP7, IL18, IL32, IMPDH2, ISYNA1, ITGA3, ITGAV, ITGB1, ITGB1BP1, ITGB4, ITGB6, ITIH5, ITM2B, ITM2C, IVNS1ABP, JUN, JUNB, KCNJ1, KCNJ16, KHK, KIT, KLF2, KLF5, KLF6, KLK1, KNG1, KRT13, KRT17, KRT18, KRT19, KRT5, KRT7, KRT8, KRTCAP3, LAMB1, LAMTOR5, LAPTM4A, LDHA, LDHB, LGALS1, LGALS2, LGALS3, LHX1, LIMA1, LIMS1, LITAF, LMNA, LRP2, LTF, LY6E, MAFB, MAFF, MAGI2, MAL, MAL2, MAP1LC3A, MGLL, MGST1, MIF, MIOX, MME, MMP7, MPC1, MPZL2, MRPL33, MRPS6, MSRA, MSRB1, MT-ATP6, MT-CO1, MT-CO2, MT-CO3, MT-CYB, MT-ND1, MT-ND2, MT-ND3, MT-ND4, MT-ND4L, MT-ND5, MT1E, MT1F, MT1G, MT1H, MT1X, MT2A, MUC1, MUC20, MXRA5, MXRA8, MYH9, MYL6, MYL9, NACA, NAT8, NDNF, NDRG1, NDRG2, NDUFA1, NDUFA6, NDUFB1, NDUFB3, NDUFB9, NDUFS6, NECTIN2, NEDD4L, NFASC, NFE2L2, NHERF1, NIT2, NNMT, NOP53, NOX4, NPHS1, NPHS2, NPM1, NPNT, NQO2, NR0B2, NR4A1, NTRK2, NUCB2, NUDT4, NUPR1, OCIAD2, OGDHL, OLR1, OXCT1, PABPC1, PACRG, PAH, PAPPA2, PAX8, PBLD, PCBP2, PCK1, PCK2, PCOLCE2, PCP4, PCSK1N, PDE1A, PDE4DIP, PDLIM1, PDLIM4, PDXK, PDZK1, PDZK1IP1, PEBP1, PEPD, PERP, PFN1, PFN2, PIK3C2G, PIR, PKM, PLA2R1, PLAAT3, PLAAT4, PLAU, PLBD1, PLCG2, PLG, PLIN2, PLLP, PLP2, PLTP, PNP, PODXL, POLR2L, PPIA, PPP1R15A, PPP1R1A, PRAP1, PRCP, PRDX3, PRODH2, PRPS2, PRR13, PRXL2A, PSAP, PSAT1, PSCA, PTGDS, PTGER3, PTGES, PTGR1, PTMA, PTPRO, PVALB, PYGL, RAB11FIP2, RACK1, RALBP1, RAMP1, RAP1GAP, RARRES2, RASD1, RBP5, RCAN2, REEP5, RHCG, RHEX, RHOB, RHOBTB3, RIDA, RNASEK, RPL10, RPL10A, RPL11, RPL12, RPL13, RPL13A, RPL14, RPL15, RPL17, RPL18A, RPL19, RPL21, RPL23A, RPL24, RPL26, RPL27, RPL28, RPL29, RPL3, RPL30, RPL31, RPL32, RPL34, RPL35, RPL36, RPL37, RPL37A, RPL38, RPL39, RPL4, RPL41, RPL5, RPL6, RPL7, RPL7A, RPL8, RPL9, RPLP0, RPLP1, RPLP2, RPS10, RPS12, RPS13, RPS14, RPS15, RPS15A, RPS16, RPS18, RPS19, RPS2, RPS20, RPS21, RPS23, RPS24, RPS25, RPS26, RPS27, RPS27A, RPS27L, RPS28, RPS3, RPS3A, RPS4X, RPS4Y1, RPS5, RPS6, RPS7, RPS8, RPS9, RPSA, RTN3, RTN4, S100A1, S100A10, S100A11, S100A13, S100A14, S100A2, S100A4, S100A6, S100P, SAT1, SAT2, SBSPON, SCCPDH, SCIN, SCNN1B, SCNN1G, SCPEP1, SDC1, SDC2, SDC4, SEC62, SELENOM, SELENOP, SERINC2, SERPINA1, SERPINA5, SERPING1, SFN, SFRP1, SGK1, SH3BGRL3, SHISA5, SHMT1, SHROOM1, SIGIRR, SLC12A1, SLC12A3, SLC13A3, SLC16A9, SLC1A5, SLC20A1, SLC22A12, SLC22A2, SLC22A6, SLC22A8, SLC25A39, SLC25A4, SLC25A5, SLC25A6, SLC26A7, SLC34A1, SLC38A1, SLC3A1, SLC4A1, SLC4A4, SLC4A9, SLC5A12, SLC5A3, SLC60A1, SLC6A13, SLC7A7, SLC7A8, SLC8A1, SLPI, SMIM22, SMIM24, SNCG, SOD1, SOD2, SOD3, SOX4, SPARC, SPARCL1, SPINK1, SPINT2, SPOCK1, SPOCK2, SPP1, SQSTM1, SRP14, SST, ST13, ST3GAL6, ST6GAL1, STAP1, SUB1, SUCLG1, SUMO2, SYNE2, SYT8, TACSTD2, TCF21, TCIM, TFCP2L1, TGFBR3, TGOLN2, THBS2, THSD7A, THY1, TIMP1, TJP1, TMA7, TMEM101, TMEM106C, TMEM176A, TMEM176B, TMEM213, TMEM256, TMEM52B, TMEM59, TMEM98, TMPRSS4, TMSB10, TMSB4X, TNFRSF12A, TNFRSF21, TNNT2, TOMM7, TPI1, TPM1, TPM2, TPM4, TPPP3, TPT1, TSC22D1, TSC22D3, TSPAN1, TSPAN7, TSPAN8, TUBA1B, TUBB, TWSG1, TXN, TXNIP, UAP1, UBA52, UBC, UCHL1, UGT1A9, UGT2B7, UMOD, UPP1, UQCR11, UQCRB, UQCRFS1, UQCRH, VAMP5, VASN, VDAC2, VEGFA, VIM, VSIG2, WDR72, WFDC2, WNK1, WNK4, WSB1, YBX1, ZDHHC6, ZFP36, ZFP36L1, ZFP36L2, ZMPSTE24
